Paper: PMC10796536
Gene lists read by software from the paper's tables and supplementary files (Rummagene). Names were converted to human gene symbols, whatever the organism studied; row order is not kept.

Column: 432_2023_Article_5515.nxml-Table_1-Type
Genes (9): PINK1, BNIP3, FKBP8, NLRX1, FUNDC1, NBR1, AMBRA1, OPTN, TAX1BP1
